Gene lists read by software from the paper's tables and supplementary files (Rummagene). Names were converted to human gene symbols, whatever the organism studied; row order is not kept.

Genes (9): IL17A IL4 FOXP3 CXCL8 IL6 TBX21 CCL20 IL10 CXCL6
Column: animals-11-01545.nxml--Messenger_RNAs
Caption: observe significant differences (p > 0.05) for the vast majority of the assessed transcripts (**Table 6**)  Statistical comparisons between mRNA relative expressions in control and pheromone groups on Day 0 (D0) and D8. Levels of expression in controls are shown in the second column (high, amplification around 17–26 cycle quantification (Cq); moderate, 26–31 Cq; low, >31 Cq). p-values are presented in other columns. As the data were not paired and non-normally distributed, group means were compared using the Wilcoxon signed rank test (exact). ** p < 0.010. In bold, significant p-values and p-values nearly significant; ns, not significant; SEM, standard error of the meanmRNA Relative Expressions ± SEMControl (N = 15)CCL20CXCL6FOXP3GATA-3IFNɣIL10IL12 p40IL17AIL4IL6IL8RORɣTBX21TGFß

Paper: PMC8229285
